Paper: PMC5658665
Gene lists read by software from the paper's tables and supplementary files (Rummagene). Names were converted to human gene symbols, whatever the organism studied; row order is not kept.

Column: 41380_2017_BFmp2016109_MOESM126_ESM.doc-2-Gene
Caption: Supplementary Tables (DOC 305 kb)
Genes (30): AP4S1, WDR73, AP4M1, SRD5A3, KCNA2, SYNE1, TMEM67, APTX, GPT2, POMT2, ASPA, FRAS1, SCN1A, ZFYVE26, DOCK8, MFSD2A, FRY, FLNA, MKKS, SPG11, MED23, MAN2B1, ZNF41, ARL13B, WDR62, PGAP1, VPS13B, GNE, TSHR, ASPM

Column: 41380_2017_BFmp2016109_MOESM126_ESM.doc-3-Gene
Caption: Supplementary Tables (DOC 305 kb)
Genes (26): MEGF9, DCTN2, TBC1D8, SMARCA1, GGN, TMEM222, METTL5, OR2A12, DPH1, PUS7, CCDC82, GPAA1, WFDC1, AACS, SLC7A10, C22orf31, UBE2J2, DUOX1, METTL4, PRKAR2B, TM2D3, RGR, CAPN12, MDGA2, FMOD, AREL1

Column: 41380_2017_BFmp2016109_MOESM128_ESM.xls-001_result_matrix_tsv-Table_S8
Caption: Supplementary Table 8 (XLS 814 kb)
Genes (41): DUOX1, AACS, ESYT3, MEGF9, UBE2J2, PUS7, DCTN2, GPAA1, DGCR8, MSS51, GNE, TBC1D23, STX19, TANGO2, FMOD, DNAAF11, VAPA, CAPN12, PHACTR1, DPH1, TMEM222, C22orf31, METTL5, SLC7A10, GSTCD, DNAJC2, PRKAR2B, TBC1D8, RGR, TM2D3, MDGA2, FNIP2, CPT1B, CCDC82, OR2A12, METTL4, SLC45A4, ZSCAN25, LINGO1, TOP3B, WFDC1
